Gene lists read by software from the paper's tables and supplementary files (Rummagene). Names were converted to human gene symbols, whatever the organism studied; row order is not kept.

Genes (9): IL17A IL15 IL10 CCL2 CXCL10 NGF IL6 IL4 CCL5
Column: 41598_2020_Article_80131.nxml--Urine_cytokines

Paper: PMC7806856
